Gene lists read by software from the paper's tables and supplementary files (Rummagene). Names were converted to human gene symbols, whatever the organism studied; row order is not kept.

Genes (4): PSMD1, DIO2, CD4, CD1A
Column: 12866_2022_Article_2749.nxml--Strain
Caption: The six strains were identified according to their morphological properties and the **1**  Isolation, identification and their VOC inhibition activities of Endophytic Bacteria from XinHai15 rootsT4T6D2R4S1R8

Paper: PMC9830902
